Source: Rummagene, which extracts columns of genes from supplementary tables. Genes are given as human symbols even where the study used another organism, and not in the table's order.

Genes (376): OARD1 ZNF318 CAV2 ODR4 TRDN HHAT PECR GRIA1 ABCC10 RPGRIP1L PUS7L MPO AAGAB TATDN1 TM4SF4 PNKD LEPROT AARS2 CER1 CLDN19 TTC1 MARCHF4 SAMD12 MET AMT PLCD4 ANKZF1 MAML2 CLGN INHA IL12B TRIM37 ST3GAL3 DHX40 CNTLN DNPEP MST1 PRR5L MAP2K1 VEGFA SMARCC1 IRX5 MAPRE2 OBSL1 TIGD4 CHST9 TXNDC11 NT5C3A TSPOAP1 CUEDC1 TSPO2 UBA7 MRPL22 RMI2 UBR2 MTMR4 TPR CDH2 STON2 NFYA CCDC51 CTTNBP2 TMEM74 ZNF786 STXBP4 ATRIP TRAF5 CDKN2B ASXL3 GARIN3 KATNAL2 PAMR1 MRPS23 CYP27A1 LDHD TSLIG3A GORASP2 TAF8 AMIGO3 SYBU DENND4C TFEB TMEM89 TBL1XR1 DMRTA1 TM4SF1 KCNH1 C6orf132 TDO2 NUDCD1 UQCRC1 CFAP65 MBIP AKAP1 PRKAR2A DALRD3 FHDC1 ENDOD1 SMG8 XPO5 CLEC16A LRRC73 PTPRF TEKT5 HMCN1 LRRC8B SLC22A7 PDK1 RPL28 CHRM5 ABCB6 VEZF1 OR4K5 NPY2R PRKAG3 HDHD2 WNT6 MRPS18A ZNF398 UBXN4 APIP ZNF282 LDLRAD3 YIPF3 SOX9 CXCR2 KARS1 HYI CELSR3 RNF150 PTN HAUS1 FAM114A2 ADAM19 HERPUD2 LITAF TWF1 CNPY3 USP19 GREM1 NAALADL2 INTS7 AQR NIPAL4 ZFP1 FAM76B TRERF1 PIAS2 ADRA1B LPGAT1 VIL1 CUL9 NFKBIE ADAT1 MAD2L1BP DCAF17 CDC25A NPM1 SLC30A1 PLXNB1 CD44 GBE1 DLK2 OR4Q2 GDPD1 TRIM44 RSPH9 SLC11A1 SLA CTSO DGKI RYR3 TAF4B ASIC5 FGA GUCY1A1 JRKL BBS9 A1CF EEA1 RPL4 LARP1 CCN4 FLRT2 IFNE OR4K3 TBC1D31 GSPT1 METTL8 ATF7IP2 RETREG2 MST1R NRXN3 RUFY4 LRRC8D MLLT3 PDHX CATIP CACHD1 RAVER2 DPY19L2 IQCH FRS3 FMN1 ICE2 TMEM63B BCAR1 PTK7 RBM46 PKHD1L1 TTBK1 TERF2IP FTO EPG5 SNX29 IP6K2 STK16 PTEN BICRAL PAPSS2 TEX14 NUTM1 TVP23A LSM11 ZNF24 POLH TMEM151B NPSR1 CAMP CMTM3 CEP128 TSHR TJAP1 TMEM170A IHO1 CWC15 SLC1A2 SLC29A1 MAP2K5 LTBP1 AMOTL1 ZFAT PDIA4 THG1L PSMA8 CPPED1 CFTR MAML3 GALNT10 ADAMTS20 HAND1 MREG RCOR3 ZNF397 DPH2 WWTR1 LAMB2 CXCR1 ZNF777 ZC3H7A LPO SCPEP1 GUCY1B1 GPBAR1 TREML2 DTL JAK1 KBTBD2 CLINT1 KLC4 KLHL38 PTPRN C18orf21 PWWP2A CP ZWILCH ZNF746 CAMKV CCN3 TMEM117 SACK1A TTC39B LEPR TM4SF18 TRAIP ZSCAN30 ARHGAP11A PRPH2 ST7 CPA3 SLC12A6 NDRG1 HSF5 ARK2N CCDC82 RSL1D1 MAP9 INKA1 HSP90AB1 UTP25 ASIC4 SMARCAL1 GLB1L UCP1 C3orf62 COLEC10 CCDC171 RRP36 BMPER DRC5 FER1L6 DNAJB2 ANKFN1 P4HTM FREM1 SGMS1 WDR6 CUL7 TBX20 ZRANB3 CIITA OR4K15 CDH5 PSTPIP2 RNF13 HACD4 COMMD9 SLC26A6 METAP1D RASGRP3 COIL OR4N5 TTLL4 FGB ARK2C HAUS6 HFM1 RNF25 BNC2 SAP30L EMC2 PLRG1 USP49 OR4K2 MFAP3 SH3GL2 HLF PEX6 GTPBP2 AVL9 ADAMTSL1 CRIP3 STK36 ZNF770 LCTL SIGLEC15 WNT2 MDFI ARFIP1 P3H1 OR4K14 DTNA TMEM169 CDHR4 TREX1 CYFIP2 FAM91A1 USP37 TYW2 PTGER3 PRR11 VPS13C UNC5CL LCT PLIN2 NUBP1
Column: 12711_2025_971_MOESM2_ESM.xlsx-Sheet1-Unnamed_7

Genes (53): FLRT2 CFAP65 BNC2 CNPY3 TEX14 CDKN2B PRKAG3 POLH PTPRN CUL9 METTL8 HAUS6 HSF5 MTMR4 STK16 MPO SCPEP1 DNAJB2 COIL CUEDC1 SLC22A7 HLF SH3GL2 FRS3 DNPEP LPO CYP27A1 ANKZF1 CNTLN PRR11 GORASP2 BICRAL ANKFN1 VEGFA ZNF318 DENND4C PEX6 PTK7 SMG8 ABCB6 INHA AKAP1 RRP36 VIL1 TRIM37 USP37 DCAF17 GDPD1 TSPOAP1 KLC4 TTBK1 GLB1L OBSL1
Column: 12711_2025_971_MOESM3_ESM.xlsx-Hoja1-Unnamed_6

Genes (21): DENND4C LEPR LEPROT SCPEP1 SLC1A2 TXNDC11 HAUS6 SNX29 COMMD9 SH3GL2 AKAP1 ANKFN1 LITAF BNC2 APIP CNTLN CD44 PRR5L HLF STXBP4 COIL
Column: 12711_2025_971_MOESM4_ESM.xlsx-Hoja1-Unnamed_6

Genes (27): ZNF786 IL12B CNTLN CDH2 PUS7L UTP25 LPGAT1 SH3GL2 ASIC5 ZNF282 ARK2N CHRM5 LCTL NPY2R SLC30A1 NUTM1 MAML2 GUCY1A1 FREM1 BNC2 ZWILCH PSMA8 SAP30L TWF1 CER1 TRAF5 HHAT
Column: 12711_2025_971_MOESM5_ESM.xlsx-Hoja1-Unnamed_6

Paper: PMC12254991
